Gene lists read by software from the paper's tables and supplementary files (Rummagene). Names were converted to human gene symbols, whatever the organism studied; row order is not kept.

Genes (1102): GNAI3 ALX4 BCL3 VDAC1 LTB4R2 AGT CCDC50 NLRP10 TNPO2 CRH DEPDC1 PDE8A LGALS1 WNT5A PITHD1 P2RX4 EIF4EBP1 CD276 PALLD RUNX1 PSMB8 LSP1 PRPF4 SOX14 SRSF9 NODAL TGFBR1 LAMP2 IL7 EIF2AK2 GADD45A NCR3 USF2 AIM2 CLOCK RNASEL GFRA1 SLC25A13 ELK1 KRT17 CYLD PI3 IRF5 CDK5 VTN SAMSN1 NRAS GSAP HOXA9 MKNK1 GRM5 PARP2 CD5 ERG MBP UCHL1 ORMDL3 CD3E EIF4EBP2 ZDHHC11 ERC1 NLRP12 LIN28A MAPK3 ESR1 IL1R2 HABP2 ANGPT1 SELPLG WNT3A LAMA1 ATP7A CD300LF IFIT2 PIK3C2B NKX3-1 IL13 FOXO1 SOCS1 CD244 SOCS3 MAZ THBS1 LMO2 PADI2 TJP2 NKX2-3 MAPKAP1 GBP2 LRPAP1 IL12B TIRAP PLA2G10 RER1 ECE2 HDAC1 CLIC4 NCOA2 MAFB TRIL SIPA1 CXCL16 KLRB1 PROC CSF3 RNASE1 MED21 CREBBP CXCL8 LGALS8 PDGFB PKIA GPR3 CD200R1 CASP14 PTX3 ATP1A1 IRF9 FOXO3 RELA ITM2C IGK CARD11 SERPINF1 NRXN1 C5AR1 ADAM17 WARS1 PDCD1 MZB1 PTGER2 PLAUR ROBO3 SENP3 TNFAIP6 RICTOR TNFRSF1A KLK6 SIN3A AKT3 LRP1 ABCA1 ZSCAN4 TIFA CDKN1A CDKN2A C5 HMOX1 TXNDC5 ST14 RAG1 TRD TBK1 GPR174 SLC22A5 CXCR1 NFKB1 TYROBP FZD4 CRP PTGS2 EP300 CXCL10 MAP3K3 RET CD274 RARRES2 CSF1 CTSB MAP3K7 IL2RG ZDHHC7 CFB GNAQ DUSP1 POMC COPA TJP1 ZNF134 NONO EGR1 RBBP5 ACKR2 C5AR2 ADAMTS9 YARS1 SPON1 LYN EAF2 NCAM1 PYCARD KRT3 FAM168A SPHK1 ETV4 NPM1 RIPK1 HNRNPL IKZF1 TXN CXCL3 ICAM1 DRD2 KSR2 STXBP4 UPF2 IL32 SNCA MAP2K5 SERPINB7 PTMA HGF IL2RB CSNK1E IL27RA IKBKE HERC5 IRF3 YY1 RNASE2 HBB PRNP ANGPT2 MAPK1 INS THPO IGF1 SPRY2 EPO E2F1 PSEN1 DOCK8 TLR7 POLDIP3 TLN1 UNC45A MLST8 DNTTIP1 PLCG2 IFNAR1 PRKCZ MED1 IRF7 FOXD2 NOX1 MICU1 SQSTM1 AP2A1 PPARG SPI1 NOX4 UFD1 IFNLR1 TGFB3 CCL5 APOE SOX11 OGA IGFBP7 ZXDC CUX1 CBFA2T2 HSPB3 IFNG PARP1 FN1 IL1R1 SMAD3 ATG7 SIRT1 GGA1 SDHB TNFSF12 RHOA PIK3CG APP WWTR1 HAND2 C3 TMBIM1 MAP2K3 NOS2 IVNS1ABP ZMYND10 LDB1 ARHGDIG EDN1 CHIA OGG1 BCL6 DUSP10 NHERF1 DPP4 HMG20A TINCR FOXO4 TGFA DCTN4 PPP4C NFYC BCL2L1 NR1H3 FPR2 SP110 MTA1 UBB STK40 MMP14 BRD2 RTN3 MAPK14 MACROD1 AGER KLK1 CEBPA NQO1 NLRX1 AIMP1 EIF2AK3 TAGLN MITF LCN2 MIF TCOF1 SNX17 CNTNAP1 USP8 IL33R RBCK1 SCAP APBA2 HIVEP1 KLHL21 KAT2B ELK4 ADA NCSTN DEFA5 PRKAR2A NR0B2 ARF3 TGFB1 MKNK2 BMX APBA1 CBX7 SYK TRG YBX1 UXT LOXL2 IDE CCL3L3 PRKCD TMEM106B ENTPD1 RPL19 MAPKAPK2 GNPAT GNLY ELF4 WT1 FCGR2A IL36G MRTFB STAT6 ATXN3 TAF12 MUC2 ZC3H12A KITLG GATA3 FGF1 CD300C TLR9 SATB1 PPARD LRP6 FGFR3 CTSS TLR8 LAMA4 MMP9 MME FBXL2 SLC16A3 ENG TNFSF13B IFNAR2 ZEB1 IL36B HDAC2 CXCL2 CITED2 CLEC7A GTF2B HMGB1 TLN2 HPGDS CD200 NCR1 IL22RA1 GLB1 TGFB2 FLNA PTEN CASP6 NR4A1 IRF6 UBR1 NLRP3 NCF2 MRC1 PDK4 ITGAX SGPL1 ZNF281 PGF MAP2K7 CFLAR FOXP3 CRB2 NPLOC4 SOCS2 PLA2G6 DICER1 DNASE2 PPP1R3A IK CCL11 HSPB2 FCER1G IKBKG PSMB10 SFRP5 PF4 ADRB1 OSM PTAFR CCL2 ID3 IL19 PCYT1A SP1 FADD LPL RIPK2 TIGAR ABCA2 MAP3K14 ITPR2 CCR5 IL1A PTGER4 MAPK9 ZNF224 BRAP MVP IL1RN RAPGEF3 PTPN6 RPS3 F2RL1 CD38 MAP3K8 TNFRSF1B RETNLB ELL2 TRADD COL7A1 CD86 SHC3 IFIH1 FLT3LG SNRPA PGLYRP2 TFAP2A COL18A1 IL11 TCF4 ACAT1 PTHLH EIF4B RBM3 GFI1 PSEN2 PROCR TNF TAFAZZIN SRSF5 NOD2 PRKAA1 SAA1 MMP10 ARL16 PPIA S100A9 BTC LDLR DACH1 CRADD TF PLA2G4A MTM1 CDK9 FOS ACKR1 NFE2L2 IFNB1 GATA1 TP53 SASH1 FBXL20 XIAP SLC7A2 TP73 CYRIB VEGFC SNX27 PTPRCAP CXCL12 SERPINE1 F10 RNF31 LRRC8E NBEAL2 SFTPD SLC9A6 MAP2K1 IL6 ESRRA DNMT3A KRIT1 TCF7L2 TFAP2C GSK3B TLR6 PTPN1 TRAF3 SSC5D NFAT5 ANXA1 STING1 S100A7 IRAK4 ETV1 ARIH2 GATAD2A PRKCB PRL FGF2 GGA3 SENP7 DHX58 COQ7 MAPK7 HS6ST2 VCP BCL2 PRTN3 CST3 NTRK1 GNAS BCL10 CARD9 NCF1 RFX2 NOD1 TRAF2 RBM20 IL10 CTNNB1 CCN1 LAPTM4B MMP12 STAT4 FLT1 TREM1 SPINT2 NFKBIE IFNL4 POU2AF1 HM13 PTPRJ PNPT1 TRAF3IP2 PIK3R1 EGFR AK4 KLF2 STK38L SHARPIN KCNN4 KNG1 TBX5 AIRE SCGB1A1 ZBTB16 BTBD7 USP22 LILRB1 PIK3CA TAT ECE1 LIF ELN PLAAT4 MEP1A TSC22D3 MAP2K6 SIGLEC10 NEIL2 IL25 BACE2 CDKN2C FAS PAX3 RPRD1A CCL3 STMN2 HSD11B1 ATG16L1 ETS1 NRF1 CRIP2 KCNK2 CACTIN HECTD2 MTOR HIF1A EGLN2 NAT8 ACE REL FOLR1 ARHGAP21 IBSP PRKN TSPO RNF185 CLDN2 ZNF300 CSF1R RPTOR VIP TLR2 ERVW-1 GRN ZDHHC15 RTN2 CCL4 ADIPOQ AHR STAT1 MED14 TLR5 SIRT3 PRPH IFI30 IL31 ANXA4 VIM CDH1 CD14 MAP2K4 ARF6 ITGB2 INSIG1 KRAS LY96 TRIM3 HLX SALL4 MRTFA PTGIS LGALS3 CSF2 IL36A TNIP3 JAK1 ZBP1 KLF6 IRAK3 SPTLC1 TNFSF11 CALCA DENR BNIP3L CHUK THSD4 ZDHHC20 ADORA3 CLN5 SLC4A1 LPA F2 PSMB11 SERPINE2 NR3C1 IRF2 ACE2 BRAF IRAK2 SLC9A3 OSCAR CLEC2A TRPM2 CORT STAT3 BECN1 PTH FBXO32 VPS18 TASL TRIM24 TNFSF15 KDM3A FBN2 NFKBIB TFEB ADORA2B SOX4 PLAU SOD1 CASP4 CISH EGF PELI2 MYSM1 VEGFA GPS2 PLP1 MRGPRX2 EIF3M NLRC4 FOSL1 HNRNPLL EIF4E CFTR AFAP1L2 TREM2 ACTN4 PARP10 ZNF646 GTF2I BIN1 DUOX1 FZD9 B4GALT6 ITGA4 RTN1 CGAS USP19 XBP1 CYRIA GPR32 TRIM28 DCN CD58 IL17RA LEP ABCB1 CD151 SUMO3 TYMP ATF4 HSPB6 FLCN NKRF GZMA ZNF580 TIMP3 TGIF1 KLC1 ILK PTPRC IFNL1 TRAF6 HOXC5 SFPQ IL27 PARP9 TTR HNF4A CDK10 MBNL2 CD209 TBXT IL33 CNR2 FBXW7 PCSK9 QPCT SUPT20H CD36 EHD1 HOXA3 IL36R ZBTB10 ZDHHC21 ITM2B HSPB8 EPB42 ID2 TNFSF10 EPHX2 PELI1 DGKA CD40 BGN RC3H1 CXCL11 NFATC2 INSR GAB1 TNFRSF18 PLEKHA2 NCR2 FGF10 JAG2 IGL TICAM1 CXCR4 FCER2 IL11RA CD28 LY75 CTLA4 MOG CAMP SLC11A2 BCL11B FCN1 GLI2 POLDIP2 MAP3K1 HRAS GPX1 PRR13 IRF8 TREX1 BTK IL6R STAR GATA2 IRF4 PTPN22 TMEM259 ABL2 MYD88 BTNL2 TAF4B S1PR4 F2R LETMD1 DNMT3B PPIF MYC ERBB2 NECAB3 NFKBIA SNRNP70 PELP1 IKBKB SMAD2 TCF3 LRRC19 ONECUT1 PCBP3 MED7 MSR1 STAT2 TNFAIP3 TLR1 BHLHE40 IL2 CTSD SPHK2 PDK2 RIGI IL5 IRF1 MSC PPARGC1A PRKD1 BRD4 IL4I1 SORCS1 JAK2 ASAH1 MGAT5 PLG ELAVL1 BCL2L11 ABCG1 CNTFR TGM2 LAMB1 TNFSF14 CXCL9 IDH3B SLC39A9 GIP FEM1A TONSL TICAM2 IL4 CXADR MFSD8 CD44 CEBPB IL18 ITGB1 TNFRSF9 IL17A PAK3 BSG SYNJ1 PALMD ECSIT LTF TAF9 MST1R APH1A SKA3 DHCR24 RGS10 FCGR2B PSMB9 CUEDC2 IFNA2 JUN NEDD4 GAPDH FLII MAPK8 HSPG2 MUC1 TRIM38 LAMA2 NR1H2 MMP2 PTPN3 FOXM1 CIB1 GSTM1 BTG2 LASP1NB GNA14 NGB PAGR1 MBNL3 S100A8 IL15 TERT KDM1A HOXD3 TOM1 ILF3 TNFSF9 MRGPRX3 RNASEH2B PIK3CD SELP LMNB1 TLR3 SPTLC2 WASF1 IL20RA CCR2 DGKH ITGA7 ACOD1 NOSTRIN COMMD1 CCL21 IL21 F3 N4BP1 RACK1 PTK2 FBXO42 C9orf72 PLCG1 PPP2R5C ARRB2 PRG3 ATP6V0A2 RAPGEF4 HYAL2 MEOX2 C3AR1 PANX1 HSPB1 PML CRHR2 CREB1 MAVS MAPKBP1 TCF12 IL3 UBR2 CD2 ALB KLF3 EVX2 ZNF276 ROCK1 EBF1 ATG5 CTSG ARCN1 CD40LG PRDM1 ADRM1 SCD DYSF ATXN1 RAC1 ITK CCN3 RDH11 ITGAM PAF1 IL37 NOXO1 PRSS3 HSPA4 NR3C2 AKT1 ZDHHC17 HPSE EPSTI1 GNA15 IL17F GPD1 CAPN3 MAPT MMP1 TLR4 NTS SENP5 TNNI3 CLU CLDN7 ADCYAP1 SDC1 NEUROG1 VIPR1 CAT VPS26A SLPI TNFRSF25 CLEC4E CCR1 TWIST1 STK11 SLC15A4 ELOVL3 LAMA5 LY6E IL22 PRKCA VCAN INPP5D NAMPT IFI16 HSPA5 ADORA2A PRMT6 RAP1B TRPV4 STAP2 ASH1L FRS3 TNFRSF8 ERN1 ZDHHC22 ABCA7 SPP1 HAP1 OCLN CD72 CTTN ATF1 KIT CD163 S100A4 EEIG1 CHI3L1 PLEKHA1 ELANE TMEM9B IGF1R IL1B METRNL SCARB1 ABCB4 TCL1A KCNIP3 TNFRSF12A AKIP1
Column: Table7.XLSX-C_vs_L-Table_S7a_Predicted_upstream_regulators_of_genes_showing_cd-ASE_depending_on_LPS
Caption: Click here for additional data file

Genes (602): MORF4L2 SREBF1 FGF21 SMAD3 AP2A1 NCR3 PRKAA1 GATA1 CXCL12 RRM2B RBCK1 SERPINA1 KLF6 KITLG THY1 LEP IL2RB UBQLN2 IRF3 SOD3 PRDM5 GPR174 GNAS CDKN1A SMARCC1 SLC27A4 UBE2I USP22 CCL5 TBC1D10A WNT3A CERS5 PGLYRP2 OSM USP19 MMP8 TLR2 IL27 CCND3 UFD1 CXCL2 ADGRE2 STRA6 SIGLEC10 CCNA2 MAPK14 NEIL2 ADIPOR1 IL7R POLR2A AGT ITGAX PRKCI CYP1B1 TFRC IGF2 MED1 LDB1 CCL21 DNASE1 RNASE1 WARS1 BCL2L11 NXF1 BECN1 ZBTB18 IL3 RNF5 HIVEP1 SUPT20H MOAP1 ATG5 HMOX1 TNF PRSS3 NR1H3 NPPB RPTOR COL18A1 TSC22D3 CREB1 STEAP3 HSPB2 SRSF9 RAP1GDS1 STAT4 CSNK2A1 STAT6 NLRP10 VIP COL1A2 SOX12 CERS3 NPLOC4 MYC MAOA FASLG KRAS RELA CRADD ID3 CRY2 IL4 CLCN1 SOCS2 CD72 CHRNA7 PGS1 SKA3 THBS4 SQSTM1 ABCG1 IKBKB ZXDC HSP90B1 SEPTIN9 ANXA1 HTT KLHL21 IRF4 PIK3CD ZC3H12A GPS2 SP3 HSPA4 EGFR DGKH MYB TAC1 IRF5 TSKU ESRRA IL5 NCOA1 CFHR3 IL34 S100A8 QKI SELP GNG7 ETV7 IL15 KDM1A HDLBP TLR7 ATP6V0C IFIH1 SLPI AGTR1 CXCL5 GNA14 TP73 SOST IRF8 ITPR2 ASAH1 RASGRP2 OGA AGER TWIST1 STAT3 CRY1 AMPH CD74 THRA NFE2L2 NFE2L1 SFTPD LIPE NCOA3 GPR34 TRIB3 MYD88 SATB1 SNX17 SP1 NR0B2 TLR3 KLF11 NOXO1 BTG2 EIF4E TGM2 GNB5 CXCL8 FLT1 TDO2 ELF1 JUN MACROD1 JADE2 FAM168A CDK10 GAPDH MEF2D ETS1 ATG16L1 REEP5 CAT IL1B ELF4 GNLY GJC1 TRAF6 RPS3 CREBBP CDKN1B ADAM9 CCR2 PTPN6 COMMD1 PRELID1 SPRY2 LILRB4 TNFRSF8 CLCN3 AIMP1 LCN2 JAK1 RNASEH2A BTG1 E2F1 PDCL RUNX2 CCN1 FGF10 IFI16 ARSA TFAP2A GFI1 CD14 MLIP PF4 ITGB2 DYSF SLAMF7 NOX4 CERS6 RNF31 HDAC1 TCF3 IL2 TAFAZZIN LGALS12 HMGA1 PGF RHO C5 MFAP4 BTK SOD1 METTL8 SP110 C1QL4 TAF4B GATA3 RNF6 PIK3CB EPSTI1 SP4 C3 KLF2 MBP RAPGEF3 EFHD2 IKZF1 PSG1 EIF2AK3 MTM1 TBP ABCB7 HSPB3 EIF3M KDM3A RGS9BP IL13 RUNX1 MAFB ATG7 ERG NPM1 FOXO1 FN1 SLC15A4 ZNF768 STEAP2 RIC8B TLN1 ANGPT2 TNFRSF1A CHUK APOE BRD2 RGS10 ELOVL3 YARS1 TJP2 FCGR1A HOXA9 TM4SF5 IL6 SFPQ SELPLG CD200R1 PTGER4 RHOH TGFA TNFSF11 SLA VEGFA TLR4 REL PHB1 CUEDC2 CDK19 FERMT3 APP ADORA3 P2RY12 ICAM1 HSP90AA1 TWIST2 CCL3 TCF7L2 FUS ZBTB16 CLEC7A BACH1 MAPT TFEB NRAS HSPB6 NR3C2 CCL2 CCL11 CTSA PLK2 ALDH3A2 FYB1 RNASE2 NR1H4 MAFA PHIP CHAF1B MITF SERPINF1 SLC14A2 ESR2 PRNP MMP14 HNF4A IL10RA SUV39H1 PTPN11 ITGAM NR1H2 TF SENP3 FOSL1 CFP NCR1 SELENOS FGF1 SEPTIN5 RAB4A KL NFKBIB IGK CSF2 P2RX7 IL32 CD3E EEF1A2 UPF1 CAPN3 IFNG TET2 LGALS3 ESR1 AKIP1 KLK1 GZMA OLR1 DUSP1 EPAS1 EHMT1 E2F4 SRSF5 MTA3 SYK PLAT TERT WT1 IL1A NFE2L3 AKT1 CD38 PSEN1 CAMP PTX3 HIF1A ECSIT KLF10 ADIPOQ CFB ERC1 CHIA DSP F2 EPS15 NFKBIA FBXW7 KLHL40 FDXR FOXO3 CYB5R4 MTTP CTNNB1 NFYC POU2F1 CNR2 LGALS1 MMP13 GABPA SALL4 LYN IL7 CERS4 KIT PAK1 RS1 APOL1 PRKAA2 TNFRSF10A GET1 STEAP1 SCIN TFAP2C NCOA2 CD5 EGR1 CSF1 IRAK3 PIK3CA FOXO4 TICAM1 CLPP LMNA FAS AIM2 GSR MMP2 EXT1 TIMELESS ALB IL10 IL16 CSNK1E ICAM5 DNMT3A TIGAR NCF2 SLC40A1 CBFB CD28 CISH ITGAL RNF139 OCLN INHA LMO2 RIGI FOS CLEC4A VCAN IL17RC ZNF276 BCL6 BTNL2 TASL XBP1 GRN ADRM1 ID2 TRIB1 FCER1A FLCN NOTCH1 HPGDS CEBPB EP300 PRKCZ TRADD GAB2 FRS3 TYROBP NOD2 GNAI3 CRP BHLHE40 RUNX3 FBXO32 TAF7L VIM ITK PAGR1 NPC1 CD40 NOS2 STK40 STIM1 NCSTN CALCA MRGPRX2 UBB ITGAV ITGA9 RAP1B PURA TRB THRAP3 CNGA3 LTBP1 GUCY2D CASP14 DRD2 E2F2 GNRH1 MORF4L1 IL33 TCF12 PIK3R1 SERPINB7 SLA2 SSH2 APOA1 SPI1 NFKB1 MADD SCAP ELAVL1 VEGFB TAOK2 MDK NR3C1 PTK2B F3 INSR MYBL1 GNG13 FLT3LG AHR GSDMB HSPB8 SLC6A3 PRKCA MET HBB MSC AK4 GCG DDIT3 MBTD1 CD40LG TJP1 PTGS2 INSIG1 MSTN TLN2 GIP BDKRB2 TP53 NPS CTLA4 TGFB1 ETV1 BRAP LDLR EDNRA TNFSF9 PAX5 BNIP3L THRB AKT3 APOC3 SSBP1 LAPTM4B TREX1 LCK CSF3 PIN1 IGFBP3 MAP2K1 SLC27A1 IVNS1ABP CEBPA S100A9 RDH11 IGF1R KEAP1 TCL1A TFDP2
Column: Table7.XLSX-C_vs_D-Table_S7b_Predicted_upstream_regulators_of_genes_showing_cd-ASE_depending_on_DEX
Caption: Click here for additional data file

Genes (877): IL33 ICAM1 NR4A1 NOX4 NFAT5 ERVW-1 ADORA3 CFLAR BRAP PRKD1 CD86 MYF6 ITPR2 PIK3R1 KLHL21 TIRAP FOS MRGPRX3 STC1 IL2 SFRP5 DRD2 IL33R PPARD KIT FCGR2A POLR2A CCR1 CRH PCYT1A MEOX2 RELA RHO GPS2 CNR2 DMP1 PRKCD ITGB1 TRIM28 PLA2G6 WNT3A TNFSF9 KDM3A CAPN3 EPO CLPB CLCN1 HABP2 REL PLCG1 ACTN4 HSPB1 YARS1 HGF BFAR SEPTIN5 PPP1R3A NFKBIB TNFRSF8 IDO1 BMP10 IL1R1 MXD1 PTAFR ATF4 EGFR FXN IHH EPSTI1 IL32 BTG2 FBXO42 OSM TNFSF11 NCSTN IRF8 TLR3 KLK1 KRAS CDK19 COMMD1 BRD4 CSDE1 DEPDC1 HSPG2 TFAP2A PPARG SOD1 OLR1 CITED2 IL25 TERT IGF1 ERMN CARD9 ATG7 IL36R VPS18 SP1 FCN1 DEFA5 UFD1 TNFRSF1A USP22 TMSB4X IGK IL3 DGKA VGLL3 SOX4 IFNA2 MAPK9 ID2 CDK8 CLEC7A PNPT1 TREM2 EP300 IFRD1 TNIP3 BRD2 PALMD LIF RNF31 PROC WT1 HIVEP1 PSMB10 PLA2G1B ITGAX MAP2K1 FEM1A TANK CSF1R TRAF2 ALPL ST14 SOX2 LETMD1 C9orf72 DUSP10 FKBP5 HMOX1 BCL6 CNTF C5 ZDHHC7 PLIN1 PRKN JAG2 AKIP1 TNFSF10 IL37 FCER1A NR0B2 EAF2 CPT1B IL36A MAP3K1 COQ7 ITGA11 FLII PRNP HDAC1 SIPA1 NDRG1 IFNAR1 MADD MAPK8 HOOK3 ITK MVP MFSD8 EGF MAP2K5 ATG16L1 MYD88 METRNL IL17C GAPDH IKZF1 MKNK1 ATG5 BRAF CAT ZC3H12A RAPGEF4 RNASEH2B KDM1A CBFB YBX1 SENP5 MYC ZNF300 TREX1 TRADD PRKCA MITF ADIPOQ PLPP7 EIF4E CCR2 FCER2 GLUL GLI2 CTSB MOG GPLD1 CCL5 GATA2 DACH1 TCIM TJP1 SOCS1 VIM GSK3B TAFAZZIN IL21R ACAT1 HOXC5 LILRA2 VCP TNFSF12 IL36G PIK3CA TF KSR2 IRF5 IRF4 LPL PRKAA1 IGF1R LCN2 TNFRSF11B GLI1 ELOVL3 MSC CD58 TNC IRAK2 PTGS2 NCAM1 ATXN3 ORMDL3 TNF CXCR1 ANKH IL21 DUSP1 ALOX15 POU2F1 STK38L HSPB6 LRRC19 VIPR1 ABCB1 JAK1 IFNG UCHL1 ATM CTLA4 IRAK4 STAT6 MAPKBP1 HOXA9 F3 ZC3H8 CALCA CBX7 STEAP3 RPL19 TET2 NFAM1 CSNK2A1 ELF4 ALB APOE PPARGC1A TP63 LYN PF4 MAPKAPK2 SIGLEC10 CCL4 CARD14 PTPRC ACKR1 SFTPA1 RIPK2 FGF1 IFI16 NLRX1 MTOR TLR5 NONO ARNT SALL4 RC3H1 ZBTB18 IL22 SLC7A2 SERPINC1 CREBBP CXCL16 TIGAR IL6 ZBTB10 IKBKG PPIF SERPINF1 PSMB8 EIF4EBP2 CTSG TGFBR2 NEIL2 TNFRSF1B SMARCA5 SUPT20H FLT1 KCTD10 SERPINB7 MAPK14 DGKH TAL1 PTGER2 SELP IFNLR1 GNLY TLN1 NCF2 HMGB1 TNFAIP6 FAS SLC6A14 PTH PLEKHO2 PLG NFKBIE NR1H2 ERG MET SIGIRR NOTCH1 SDC1 NR3C1 CHIA WARS1 IFNL1 IL13 N4BP1 CDK10 MAFB LRP6 OCLN FGF10 IFITM1 IL1B ZXDC PANX1 LDLR PRTN3 ZNF224 ADRM1 SLC22A5 HES3 GATA3 MAP3K3 TBX5 GRN POU2AF1 CLEC4A CACTIN DYSF AIMP1 CD38 ESR1 TGFBR1 STAT3 TBK1 CTNNB1 ELF2 S100A13 KRIT1 RNF138 UBB IL1RN PRKCI FLCN CDKN1B IRAK3 IKBKE SMAD3 ENTPD1 RBM20 MAP3K8 FPR2 IL17RA CX3CR1 PELP1 FAM168A IL1R2 COPA MMP9 TBX21 CAMP MAP3K7 UXT RIPK1 CARD8 NR3C2 PTGER4 HRAS STXBP4 TWIST1 SCARB1 COL7A1 GTF2B XIAP ADAM17 BCL2L11 GADD45A ERBB2 SENP6 CDKN1A THRB PDX1 TGFA VEGFA GNAI3 TDO2 CLEC1B TMEM9B NFKBIA IFNB1 CD276 NFE2L2 PML MEF2D MAPK1 STK11 STING1 TLN2 PSEN1 NBEAL2 IL10 CORT IDH3B MYBPC1 TRPV4 IRF6 BCL3 AKT3 GIP IVNS1ABP JAK2 ANXA4 IL4I1 PRMT6 FOXP3 MLIP TLR9 S100A8 ANGPT2 RBBP5 PHLPP1 NRF1 IL2RB ULK4 MUC1 PTH1R CDK2 SCD CX3CL1 CXCL12 MAP3K14 SAV1 C5AR2 NLRP10 IL22RA1 CAV1 CD74 SENP7 BGN ERC1 IRF9 MAPT ITGA7 PTPN6 GAS7 LY6E IFIH1 PTK2 AGT FOXO3 ECSIT FABP4 ADA GNA15 F10 AFAP1L2 ETV4 ZNF263 NBR1 VIP ACOD1 TRPM2 TAC1 FGF8 MTM1 PTPRJ ZBTB16 CHI3L1 PALLD ZEB1 SMAD2 CDK5 PADI2 NRIP1 MEP1A PIK3CD PRDM5 IL7R FN1 GZMA PRKCZ USF2 IL27 DENR SPI1 TNFSF13B IL20RA STAT4 PTPN11 LAMB1 GNAS HDAC3 ALX4 PLA2G10 P2RX7 RPS3 HDLBP STAP2 HSPB8 C3 TP73 AKT1 HBB TNFSF15 KLF6 CD28 SFTPD CREB1 FOXO4 GPR174 CD244 ETV3 PIK3C2B SMARCC1 RNASE1 RGS10 BHLHE40 PELI2 PTX3 SENP1 RAPGEF3 TP53 CNOT3 CD274 HHIP IL1A INSIG1 HS6ST2 FOXO1 SKA3 LAMA4 CD300LF PKIA TNNI3 LY96 BATF MAPK3 CCL21 PSMB11 ATP6V0A2 CD300C EIF3M TNFRSF18 HAO1 TICAM1 HSPD1 ID3 CLEC4E NKX2-3 ATP1A1 GPR132 CRIP2 IRF3 TNFAIP3 PLA2R1 MAOA NRAS LDB1 HOXD3 SENP3 NPM1 EIF4EBP1 POLDIP2 LEP ADM2 TLR2 IL34 ETS1 IGF2 MAPKAP1 IBSP YAP1 GATAD2A GFI1 TRIL SYK STAT2 CD40LG ITGB2 RARB SELPLG TYMP OSCAR HSD11B1 RIGI TGIF1 ESR2 CGAS DPP4 PAX5 F2R LILRB1 CD14 MED21 ELAVL1 SIRT1 CCL11 OGA CSF2 GPR32 PGLYRP2 CXCL3 IL10RA SAA1 F2 LGALS3 KLF2 PNPLA2 PRDM1 CD200 PI3 TBC1D10A FGFR3 OGG1 BCL2 EIF4B TLR1 CHUK PPP2R5C ETS2 PDGFB MEF2C CCDC50 FASLG PRKAR2A ZNF276 PIK3CB CLIC4 PRR13 NR1I3 CEBPA NKRF PRG3 NCR2 TNFRSF25 THAP11 RARRES2 STAG2 EGR1 SPRY2 CEBPB RBM3 TGM2 FHL2 IL17A SATB1 PSMB9 NCOA2 S1PR1 MST1R POU2F2 CCN1 IL4 FCER1G PRKAA2 NOX1 TGFB1 HSPB2 KLF11 SMYD1 ADORA2B FOSL1 VCAN MMP10 SPP1 IRF7 CXCL2 SLC15A4 CSF3 MGA POR VDR LIPG CCL3 TOX KDM5A SPINT2 BMPR2 NFKB1 SSC5D TREM1 EIF2AK2 MED7 CLU CSF1 PARVA MRGPRX2 MST1 PLA2G4A IL17F MAPK7 TCF12 BCAP31 MBTD1 PAF1 SERPINE1 VEGFC ASH1L ZNF580 NLRP3 NPLOC4 CYRIA GRM5 CDK9 COL18A1 LMO2 TASL RPTOR TYROBP LRP5 NOD2 BCL2L1 PTPN22 F2RL1 ING2 TRAF6 HSPB3 NFATC1 PGF ETV1 NFATC2 ZNF281 TAF4B KITLG CDKN2A MACROD1 TLR8 TIFA IL2RG HOXD10 TPR JUN ALDH1A2 DUOX1 NPC1 MAVS TJP2 PRL GATA4 TRIM24 NR1H3 MAFA HDAC2 MIF IL18 RND2 GNAQ INSR DNMT3A ABCB4 KCNIP3 EIF2B5 BDNF FRS3 MAP2K7 HYAL2 PCBP3 CCN3 BCL10 FLT3LG WWTR1 NAMPT HAND2 DTX1 IRF1 NOD1 APP CNTFR PRSS3 PTEN CD5 AGER CD200R1 NOS2 ADCYAP1 LGALS1 NTRK3 RBCK1 MMP2 CRADD NOXO1 IKBKB USF1 MUC2 IL7 OR10J5 ANXA1 EVX2 TCF3 LEF1 CLOCK HIF1A CLPP IL18RAP NODAL ABCG1 CD72 ADRB3 CISH RB1 RHOB S100A7 AHR STK40 GSTM1 LGALS8 RUNX1 BECN1 LTBP1 TNPO2 THPO TNFRSF12A CYRIB IL5 TLR7 CASP4 TXN ZBTB32 ESRRA FOXD2 STAT1 CD40 BTK PLA2G2D TCL1A RHOA TLR4 DAPK1 MAML1 CD44 IL15 KRT17 CASP14
Column: Table7.XLSX-C_vs_LD-Table_S7c_Predicted_upstream_regulators_of_genes_showing_cd-ASE_depending_on_DEX
Caption: Click here for additional data file

Genes (390): IL33 TSC1 NFU1 POU2AF1 MRTFA SUMO1 PPARD ALOX12 BRD4 FOXO1 HGF ZSCAN1 MITF ARHGAP25 ATG7 TCF7L2 RXRA ERBB2 KITLG ROR2 JUN GPS2 MBTPS1 NEUROG1 DDX5 SIGLEC8 DOCK1 PYY SEMA5A TARDBP PHLPP2 PRKCQ TMBIM6 TBX21 GBP2 PSME3 MLXIPL PEMT EPB41 E2F1 RAC1 PML TCF4 CACNA1C APP CDK6 COPS5 ERN1 KCNK13 IL15 TP53 SMARCA4 OVGP1 C8orf76 PGR CNTF PALMD SIRT6 DMD NEIL2 IL17A STAT6 HTT WNT3A YAP1 SOST FOLR1 STAT4 NPC1L1 NRAS HOXA3 SMARCA5 SLC22A5 ZBTB7A PDE5A IKZF3 ID3 DHX9 SDHB HNRNPH1 PTH CDKN2A PRL MAGEA11 IL5 VCP ZNF496 LDLR RHOJ INSIG1 WNT5A HNRNPU AIP EIF4E TAFAZZIN CREB1 CSF2 LARP1 ALDH2 ELAVL2 GPR174 KALRN SIRT1 ARNT AGT HACE1 IFNG CREBZF ESRRG PSMB10 TCOF1 MAFB ZAP70 RAB9A RPS11 NOTCH1 ESRRA LMO2 EIF2B2 RUNX1 TEAD1 PPARG ZNF143 SOX4 AKT1 ZNF503 TGFB1 LAMP2 GNMT KCNIP3 UBE2M ROR1 MTOR HNRNPAB DIS3L2 MRTFB TNFRSF10A EIF3E CGA ZC3H12A ERG CIDEC INSR NELFB BCL6 OLR1 FN1 RAPGEF1 SALL4 GFI1 ITGB8 IRF4 PTK7 CNGA3 KLF6 BCAT1 ALS2 DCX UBE2I LIMS1 ENG CLPP IL1B PLCG2 MYB YTHDC2 CSDE1 HNF4A HAVCR2 SPI1 RACGAP1 SATB1 ABCA7 GCG MAP4K4 PRKCB BAK1 ATN1 SELENOH TWIST1 JAK2 APOE COL5A1 DDX3X IGF1 DTYMK UCHL5 GATA1 UCP1 EP300 SRSF1 CTNNB1 NR1H3 EGR3 LDHB WT1 BHLHE40 PSEN2 HIC1 PSMB8 HRAS USP33 SMYD1 GAST PRR11 MYCN TLE3 CD200R1 ZBTB33 ATP5IF1 ILF3 TIMP3 FLT1 CALCA TNFSF12 KLF13 TRIM2 RPL13A RELA EZH2 H3C14 CRBN PIM1 PREX1 LEPR GRN FLI1 GNAI2 HMGXB4 NR3C1 TP73 ITGB2 SLC15A4 BCAP31 SMYD3 METTL3 TP63 MYCL ZFAT NPC1 CD38 NEU1 KRAS GPI TGS1 ZNF322 SKIC2 MAPT IL3 PSEN1 IL4 TAS1R3 FAS CLEC4A RBM20 TXN2 IL2RG NFE2L2 ADCY3 HOXA7 BCL11A ATF4 POLR3G ZBTB16 SP110 CCL3L1 CD44 NFKBIA MYC NAMPT LPIN1 KLF3 FERMT2 IGF1R PPARGC1A NKX3-1 M6PR SMG6 NLRP3 DSG2 PLPP3 OAZ1 BCAS2 CYP51A1 FZD8 ALKBH5 PCYT1A EGFR NCSTN WNT5B STAR FOXP4 UQCC3 HOXA9 VDR BRD2 TGIF2 DYSF CSF1 ADAMTS5 SFTPC ELOVL3 HTR1A TPH1 CBFB PTBP2 RPN2 MMP3 SNCA VEGFA TAT LCP2 KLF2 CRTC3 CXCL16 TSC2 ATP6V1B1 AHR EGR2 SEL1L PAX3 NEK1 LEP LCN2 HOXD13 IL10 NFYB TNF PTP4A1 CASR MYBL2 KLHL42 ILK CD40LG SLC12A5 IL2 TCL1A IL7 KIF26A SPOP IDH1 CD28 PLN FOXN2 EIF2AK3 PDYN SERPINE1 STARD4 CPT1B ETV4 STK11 CAB39L PHLPP1 CYP1A1 SP1 OPRK1 EDN1 EPAS1 TLE6 RXRB FOS UCHL1 CD40 PSMB9 FLCN ELL2 NSD1 POLDIP2 LDB1 CD247 CEBPA CRP PPP2R5E RICTOR QKI HIF1A SP100 TFEB ETS1 MYD88 YTHDF1 TREX1 MYOCD RAC2 CLOCK CISH PPARGC1B PPP3CA SREBF1 EPO
Column: Table7.XLSX-static_ASE-Table_S7d_Predicted_upstream_regulators_of_genes_showing_static_ASE_across_all_treatments
Caption: Click here for additional data file

Genes (437): TRPV2 TOPORS CKAP2L RB1 ACVR1C HSF1 MINDY3 ATP7B HAS3 IL2 NCOA2 SDHB TFAP4 MED1 RUVBL2 KDM5B PEX5L VPS26B TERF2 TOB1 GDF11 MAPK1 CLDN4 KAT5 TACC3 PTEN MTBP MBD2 TRIB1 HSPB8 F2 SYNM DDB1 ELK1 EBF1 USP28 EFNB1 PTPN3 CPT2 MGAT3 CLU EHD1 CIAO2B SH3TC2 CLEC4G ID1 KRAS APOB FGFR3 ZBTB7B SERPINH1 GTF2I AKR1B1 CSNK1A1 PPARA EP300 MFSD2A ACSS2 STIM1 MYCL PLK1 MYCN SKA3 JUN CHEK1 CISH CNOT6 SCAP NEK10 SDC2 CASP1 CD3E IL3 POLR2M HNRNPK CASR GPI IFI16 CCNE1 TGFBR2 NFYB KLF3 BRD4 SIRT7 BIN1 EID2 NQO1 TCF3 MMP1 MAP2K5 TOPBP1 CUL4B GREM1 E2F7 CDK2AP1 STAT4 NFU1 RHOV HNF4A USP42 EHD2 TNFSF11 CDCA2 EIF4G1 CDK12 CLCA2 YAP1 CAB39L CNOT3 RICTOR SIRT2 NME1 DDB2 REL RPTOR GPX5 TWIST1 PLA2G6 E2F3 PTPMT1 FGFR4 PRDM5 RFFL USP2 BRCA1 SET RABL6 FOXO4 JUNB SREBF2 ZAP70 NFKB1 SIX2 LMO2 SDC3 TRRAP GNA14 RB1CC1 KDM5A AMER1 DDX5 IGBP1 GABPA NUCKS1 RNASEH1 ALDH1A1 ARG1 MAD1L1 INS CELF1 FOXP3 E2F4 CBR1 PLIN5 CLPB CSF1 DDX21 OGT MDM2 ETV1 EIF4E SOX10 USP11 ADGRE2 PPARGC1B MPZ UQCC3 XBP1 EIF2AK3 AJUBA SMAD1 TCF12 H2AZ1 HINFP BANP ESR2 NME2 TARDBP LIN28A LIN28B MYC IL24 CTNNBIP1 GPNMB EP400 BMP15 PML CLDN3 GADD45GIP1 HNRNPF MEIS1 FOLR1 CD53 FOXO3 F7 TNRC6A MAP1S RAB11A USP7 RUVBL1 ROR2 NQO2 WSB1 MAX TSPYL5 SATB1 TRIM31 RPS15 PPARG E2F1 BCO1 PADI4 ANGPT2 PTTG1 IL5 NR3C1 ENO1 NRL LDB1 INSR RSU1 TIA1 CEBPB FOXO1 CDKN1C TBX2 TCF4 RND3 HAX1 BMI1 POU2F2 SETBP1 THOC5 COPS8 FGFR1 CDKN2A PIM1 SPG7 SNAI1 PRPF19 BRD2 PCGF1 NR4A1 CD40LG BCL6 KLF5 YY1 SKP2 CEMIP IL4 CINP NR6A1 GON4L MCM7 HNRNPH1 SLIT2 CUL4A WT1 COPS5 EIF3E MAPK7 ACTA2 CLOCK ATF4 NFE2L2 TNK2 CSF2 LATS2 CHKB RBL1 TP53INP1 HMG20A ADRA1A ZBTB16 CTSK PSMC3IP WNT10B DKK4 CDK19 TEAD4 VDR ING5 COL4A1 YWHAZ IGFBP7 SP110 PLAUR MOGAT1 ACACB DDR1 SOS1 ID4 LARP1 NEK2 KIF3A FUS EPAS1 DACT3 TRPC4AP MITF CDKN1A MMP3 MCRS1 OSBPL8 CPT1B ATR PRKAR1A DGAT1 PNPLA8 MYLIP DPY30 ATP2B2 KLF15 MYOD1 DNAJB4 ANGPTL8 KLK6 BCO2 AURKA CTDSPL DIAPH3 BAP1 FGF7 SEC23B LPIN1 PAK2 FLI1 ST8SIA1 RECK CCN4 ELOVL5 HIF1A ZEB2 NELFB EIF4EBP1 LMNA CD46 TP73 GATA1 NMI ONECUT1 KLF16 HSP90AA1 OSM CYP1A1 VHL PHF10 SIVA1 SMYD3 CCND1 RBM38 HGF H2AX TFDP1 FKBP5 ZIC5 SLC1A5 UCP1 GPAT4 NRIP1 RNF34 PCM1 CDK4 LATS1 CBX8 E2F2 NEK4 TGFB1 NAE1 EIF6 LDLR TP53 KITLG BAG3 PPP1R15A WNT16 IL7 PEBP4 GRPR TFEB SP100 IL9R EIF2B5 DRAP1 FAS NCK1 TEAD1 RPAP3 BOP1 STAT6 ZNF451 DMTF1 PSMD4 ZNF423 CD40 UHRF1 KLF6 MTA1 CDC6 ARNT NPSR1 CREB3 SHOX NGF RLIM SMYD1 BCOR SUPT5H MAP2K4 NUAK1 TLE3 MAP3K8 JMJD6 CASP3 TAFAZZIN KIF26A ARID1A TGFBI RASSF7 E2F6 ST13 CD44 GNG13 CBX7 ATM RAPGEF4 SLC27A2 GIMAP1-GIMAP5 CLPP NUDT21 SREBF1 MAP4K4 SOAT1 CLUH APOE FGF18 BTK
Column: Table7.XLSX-no_ASE-Table_S7e_Predicted_upstream_regulators_of_genes_showing_no_ASE
Caption: Click here for additional data file

Genes (1032): CSF2RB BUB3 EIF3F HLA-DOB LANCL2 RMC1 ARHGEF10L COG3 KMO KLRD1 ABR TTLL12 FUCA2 NINJ1 CLASP1 IL10RB CBL LAMTOR1 CUL4A ACSS1 CNN2 TNFAIP3 PEA15 CDC123 NUDT3 ELP5 PARVB PHF10 HEBP1 SEC31A APOE PRSS12 POLR1D C1orf174 STRIP1 EIF2AK3 MTRR ST3GAL5 IL6R PITRM1 AP1S3 NME6 YTHDC2 CRTAM TTC38 MAP4K2 CSGALNACT2 SEPTIN1 TMEM248 PECAM1 CCL5 UVSSA DIS3 B4GALT5 GINS4 PLOD1 ICAM2 LY9 NCF4 SUMF1 APAF1 ETS2 POP4 TRIM4 ICOS SEPTIN9 SLC39A1 DNAJB1 IKZF3 SGSM3 EPAS1 RND3 MAP4K1 SSBP1 TUBB6 WDR1 COIL GLIPR2 SREBF2 SH3TC1 RHNO1 RFLNB ACAD9 MSR1 TXNDC15 UST MLF2 DOCK7 CREBBP MRAS ASAP1 ASPDH EEA1 TSEN54 GLUL NUP210 RBM38 CCL2 SLC25A24 RGS18 MED9 ODR4 FASTK STING1 ATL3 PPP1R12C NUDT15 ATP2B4 DDX20 MRRF GPX3 LY86 ABCG4 YPEL2 LAPTM4A ABRAXAS2 PDE1B H6PD CYTH1 ARAP2 FCRL4 KHK SERPINB6 CYLD RSU1 SERHL2 NHERF1 KLHDC4 OSBPL7 ADGRG6 ABCG2 MAPKAPK2 NRP1 ZNF207 PIGT SYTL3 ZNF16 ATP8B4 RPS11 FGD2 PRKCQ ADPRM RPL22 DECR1 MUS81 GEMIN5 MCUR1 VPS35L VPS36 SERPINB9 SDF2 CRY2 BTN2A2 KLHL8 OSM HEMK2 SOD2 RNASE4 ITGAM METRNL NAGA ITGB2 PARP1 NSMAF CLCC1 LUC7L THBS2 NR1H2 ALDH3A2 NIPA2 TSC1 ECE1 TUFT1 QDPR LDAF1 COX20 ADCY7 TRIM21 AP1M1 FAM167A ASB13 NAP1L4 EIPR1 PEPD POLD3 NET1 UBXN2A SPECC1 ADGRG1 TONSL OTULINL TCP1 GCLM RER1 RPAP3 TMEM106A ATF3 ARSG BHLHE40 LRRC47 TMEM163 FMO4 XPO7 MFSD11 FAM111A SLC4A7 STX3 RCBTB2 VCAN CILK1 IMP4 SLC4A11 D2HGDH TGFBI DAGLB PRXL2A CRAT QPCT ERAP1 EPN1 GGH RUNX3 CHCHD4 TTC9C MED24 OXSR1 ERH SLC38A9 HRH4 VAV3 PAG1 ENPP4 ZFP36L2 TECPR1 KIF1A KIF3C COMMD6 IREB2 DERL1 CMTR1 MIIP LTN1 ING5 TSNARE1 RAB3IL1 MIEN1 WDR91 FAM89A EXD2 RGS9 PRKCA MED8 IL1R2 EAPP CD37 NFKB2 GZMK NUAK1 SUSD1 FCRL3 ZNF644 FDFT1 STN1 WDR76 SLC18A1 PBXIP1 PLCG1 S100A4 CYB5R3 DBNL TTC7A IRAK3 CRIM1 EDEM2 CERS4 MOV10 ADAM19 MRS2 SLC30A1 EMILIN2 IRF3 RPS6KC1 EXOSC4 SLC22A17 FGD3 PDCL3 ARHGAP30 LCP2 VAV2 TP53I13 CERK TMEM14A HNRNPH3 HTT SLC22A15 ERAP2 DPYSL2 PFKFB3 SEPTIN11 ADAP2 SMPDL3A SUSD6 GRAMD1A ADAM28 GLT8D1 MYLIP ITPR3 FRMD4B CLEC5A UBE2D4 STXBP6 MAP2K3 OXCT1 SLC16A7 CTNNA1 TRIM66 CLU CYP2E1 CCDC25 CPQ COASY SMURF1 KIN THOC1 EXOSC2 WFDC1 TEPSIN FN1 DOCK5 NCOR2 PSKH1 SUN1 KIFC2 SNX9 KATNAL1 DDX5 LLGL1 SPPL2A SEPTIN7 NUBP2 GDF9 RHOT1 EHD3 FPGS DFFA ECHS1 TMEM126B N4BP2 RAB7B FBXL17 TPT1 GSN MANBA CA13 KLHL5 TNRC18 STAM2 CPPED1 AKNA ANKRD27 SUCLA2 DDX11 ABLIM3 TNRC6C RIN2 NARF USP54 PANX1 TBC1D7 GSTA4 ELAC2 LPIN1 EEF2K CAMTA2 ELMOD3 UBE2B AACS SLC8B1 TK2 TAX1BP3 CD38 RASGRP2 ABCC10 GGNBP2 PITPNM1 ARHGAP18 DYNLT1 LZTS1 UBXN2B OPRM1 EMP1 GATA3 DCAF7 RASGRP1 AGAP1 TRAF6 AOC1 SLC45A4 AGPAT5 SFMBT2 GOLGA5 CACNA1I ZNF831 NOS3 WASHC3 BCAR3 RASGEF1B PI4K2B ATG4C PPBP GRK2 HSBP1 MAN2C1 H1-3 MAP4K4 SLC7A11 POC1A CLEC12A ATP6V1G1 CEP43 RXRA ATE1 USF1 SPOCK2 MAGOHB MACROH2A1 PCED1A PACSIN2 AP5B1 PSMD11 ATG9B S100A6 SH3BP5 STARD3NL PMS2 ZNF48 KARS1 MOB3C ADSS2 C1QC GSE1 FGG FAM8A1 ABLIM1 ARL5B MARCHF10 KDM4B MMP9 NYNRIN CD3E ST6GALNAC4 OCIAD2 IDO1 NDUFA2 OTULIN SLX4 UBE2NL SMIM19 CARMIL2 MED7 TNK2 HSD17B7 MMP19 TBATA HPS5 S100A11 NCKAP1L RHOB ACTR1B CDIPT CNIH4 FOXK1 NRDE2 IGF2R ABCC1 COX6A2 CASD1 SAXO6 TBC1D13 ZYX DENND5A CTSH ANXA6 EEIG2 FOXRED2 RIOK1 CD180 NOTCH2 SETX UBASH3A GSAP POC1B ERMARD ANAPC13 CYP4V2 PIK3C3 TRA2B B3GALNT1 HUS1 SDC3 DDOST CST3 PID1 SLC46A1 CAST CDK8 SLC66A3 RAB31 NLRX1 UNC13D RNF149 MVP GABPA RAB11B SLC43A2 GRK5 ENTPD4 PGM2 POLR1A SGK1 CD53 MBOAT2 GALNT10 CSF1R CHORDC1 TKFC CLEC7A PRDM2 ZUP1 TMEM62 GLO1 PSMD2 VPS13D KCNAB2 PFKL RARRES1 ITGB7 WFS1 TANC2 HELQ CCT6A FAM217B DESI2 ITPK1 NR3C1 PSTPIP1 PPOX CYBA SRGN TCF4 ARPC5L PPIP5K2 GLTP SNTB1 PTPRC SPP1 TMEM97 TP53I11 BAHD1 SLC35D1 MGMT CCL4 HDAC4 RPUSD4 AHR LGALS8 MTMR12 PITPNM3 ACSF2 SIK3 CCDC69 ARL8A ZWINT MPV17L2 CD81 HEATR5B CTSC INTS1 ZNHIT6 DHX16 TES CTSF UNC93B1 FHIP2B GFI1 RUFY2 FAM20A BABAM1 CCL22 LAP3 PPM1K CFDP1 TRIM26 IRF2 MX1 ZNF318 UQCC3 KCTD13 RFTN1 HPSE SDE2 MRTO4 CALCOCO1 GNAI2 PPT1 IL10RA SPCS1 VRK2 USP38 OGFRL1 DOCK4 RNF166 TRIM22 SNX24 ZNF672 GIT2 AKR1A1 DTX4 CHML RPL23 AKR1B1 CTSZ SH3GLB1 NUDT22 ECI2 SLC38A10 IVD EAF1 KIF3B CHST10 TMEM156 FUOM PSMA7 PTGER4 PTPN7 PGD ZNF683 DAXX LNPEP SCP2 P3H1 CCDC82 PHACTR1 ULK2 NECAP2 CYTH4 CD163 NDE1 DENND11 MANEA F11R FKBP5 PDE8A CD40 NIN PRDX5 SCML4 SLCO3A1 SLC15A3 VPS8 BSCL2 SLC25A3 REEP4 ZNF622 TRMT10B DBNDD2 KLF11 ITFG2 RUBCNL LIMD1 CDK5RAP3 ADA2 GUCD1 USP19 ASAH1 ZNF567 LRPAP1 IFNGR2 CRYBG1 NUMA1 PLA2G7 GGA1 MRC1 ACP5 CD8A GMFG RABEP2 RAB27A ARPC1B FOSL2 INPP4B IKBKE MRPL33 ESD WASHC4 CSTB TAGAP ARRB2 MYO1G MEGF8 ASCC1 LGMN CYB561A3 TNFAIP8 IFI44L KAT6B TIFAB DENND4B PLCD1 AGAP3 DTX2 VPS39 ATIC SART3 TMEM106B HSD3B7 CISH AP5Z1 FOXN3 MAVS TRPV2 PLBD2 NAPB PPAN MAD1L1 PTBP3 PGAM2 ADSL UGCG RBM47 MINK1 EVL SGPL1 ITGA6 SEPTIN3 IL4R CEP152 ZNF438 PACS1 INSIG1 RNF6 NUB1 FUBP3 FLII SNRNP70 CSK SPTAN1 NRP2 TRA2A PMPCB GLE1 ELP1 NAPSA RPAIN AMPD3 GPR35 MROH1 BACH1 WHRN UBE2L6 CAPN2 BPHL UBD RIDA ACAP1 PIK3R5 TXNRD3 CLEC3B MED25 ZNF292 CYTH3 TAF6L SKI INPP5D BMPER TTF2 ST6GAL1 NOL9 FBXO17 HDAC3 MFSD8 CTSL DPY19L3 CXXC5 KIF13A BIN1 VASH1 GIMAP4 PIK3R1 SUPT4H1 COMMD9 PARP4 UGGT1 ARRB1 PAMR1 SDF4 ATP11A ADAT1 DGKZ IL12RB2 DFFB ENPP1 ORAI2 UBXN8 JADE2 CMBL PHF11 TRAPPC12 MDC1 RAP2A COG5 PI4KB KCTD7 CYP1B1 THUMPD2 GNPTAB TTYH2 ZNF688 WDR37 HINT1 MORF4L1 LCP1 ZDHHC20 COMMD10 MTHFR AKAP3 VXN XPO6 LEMD3 ZC3HAV1 GTF2IRD1 ZNF202 TUBGCP2 POMGNT1 RHEX SAMSN1 TMEM254 TRIOBP SCPEP1 P2RX4 SAMD9 GABARAPL1 TSPAN11 WDR73 UCP2 OLR1 VAPB METTL6 RAB43 MDM4 SLAMF7 SLC36A1 CMPK2 BCAT2 MCCC2 CEP104 TBC1D2B KCNE3 CASS4 RBM17 CAD APIP FMNL1 STX7 FBXL5 CD300C SLC37A3 TPST1 FERRY3 TMEM181 MRPL39 SCMH1 EIF3D TMED3 ELOVL1 SEMA4B FOLR1 PGM2L1 CTNS CCR6 MERTK ZBTB41 MTRF1 ZC3H13 MDN1 YBX3 TUBB2B PAFAH2 TSPO NXN ZC3H7B CYB5B C1orf74 EFR3A RIPK1 WASHC5 SELENOP TMEM94 ANKIB1 ENG CIAO3 FADS3 CD226 CXCL2 PNKP APPL2 TSC22D1 ZNF792 RUSF1 RAB11FIP4 LEMD2 EZR SERAC1 BLK PRCP TMEM131L PPP1R9B CD6 OARD1 ST3GAL1 RELL1 FAH DENND3 RAD52 NSD1 SMIM7 RAC2 SLC11A1 SAMHD1 LRRC8C TMEM50B LIPA SLC12A4 MTFR1L TOR1AIP1 SLC26A11 GPNMB OR51E1 TCIRG1 SLC9B2 NDUFAB1 EPB41L2 EIF2AK1 CD5 NUP98 DIPK1A ATP5PO SLAMF6 TTC3 TACO1 PCED1B PDK1 PRKCB CYFIP2 SLC30A6 GIMAP8 FCMR PRPF39 XYLT2 KSR1 SESN3 ARL6IP1 CAPG SLC37A2 CHST2 ECHDC1 PGAM5 LEPROTL1 BPNT2 SNU13 MAF METTL1 FASTKD2 MYBL2 KCTD3 SMIM14 VWA5A TMEM220 ZAP70 PPP6R1 RABEP1 ZBTB37 TOP3A DHX33 GALNS POLR2G WDR5 DAPK1 TNFSF11 PSAP MAD2L2 GAA RBPJ TXNDC12 SFXN3 DCTN5 IQGAP2 MRC2 CEMIP2 RPIA NUP188 B3GNT3 BMP2K CATSPER2 NSUN5 PLB1 ZER1 PAPSS1 DEF8 GTF3A FHL2 CAPN10 BTBD8 FCRL1 SNX4 DUSP3 ADAM15 XYLT1 ZBTB32 COPS4 THBS1 SH3BP4 SIGIRR FNBP4 LHFPL2 SPNS1 NCF2 SLC7A5 ATP8A1 SLC38A12 NLRC5 TAF1D
Column: Table3.xlsx-C-Table_S3a_List_of_genes_showing_significant_ASE_in_C_condition_using_GeneiASE
Caption: Click here for additional data file

Paper: PMC10061014 (part 1 of 4)
